Paper: PMC11472905
Source: Rummagene, which extracts columns of genes from supplementary tables. Genes are given as human symbols even where the study used another organism, and not in the table's order.

Column: hhf-17-e011471-s001.pdf-8-Gene
Genes (32): ABCD1, ANTKMT, ATP5F1D, CHCHD10, CHCHD2, COX5B, COX6A2, COX6B1, COX7A1, COX7C, DNAJC30, MLXIPL, MT-ND3, NDUFA3, NDUFA6, NDUFA8, NDUFB10, NDUFB11, NDUFB4, NDUFB7, NDUFS3, NDUFS6, NDUFS8, NDUFV1, NDUFV3, NUPR1, SDHAF2, TAFAZZIN, UQCR10, UQCRC1, UQCRFS1, UQCRH

Column: hhf-17-e011471-s001.pdf-9-NDUFS5
Genes (19): ATP5F1E, ATP5MF, ATP5PB, COX4I1, COX5A, COX6C, COX7A2, CYC1, NDUFA10, NDUFAB1, NDUFB3, NDUFC1, PPIF, SDHA, SHMT2, STOML2, UQCC2, UQCRC2, UQCRQ

Column: hhf-17-e011471-s001.pdf-12-Gene_Symbol
Genes (14): ACTB, ATG7, CTSL, ESR1, FBXO32, MAP1LC3B, MSTN, MYOD1, MYOG, NFATC2, NOTCH1, TRIM63, UBB, VEGFA
